Paper: PMC5936001
Source: Rummagene, which extracts columns of genes from supplementary tables. Genes are given as human symbols even where the study used another organism, and not in the table's order.

Column: 12859_2018_2149_MOESM1_ESM.xlsx-Ranked_coefficients_by_method-Ensemble_outlier_detection_and_gene_selection_in_triple-negative_breast_cancer_data
Caption: For all synthetic scenarios evaluated, the performance of the ensemble method (Additional file **1**)  Ensemble outlier detection and gene selection in triple-negative breast cancer data. (XLSX 4010 kb)
Genes (26): PDX1, BPI, ASPN, MFGE8, ZIC1, CA12, ESR1, CLDN10, PIF1, DMRTA2, CXXC5, UBASH3B, HAPLN3, TAF7L, POM121L2, PGAP3, ACE2, FTCD, VSNL1, NRG4, LYPD1, SRSF12, KIR2DL4, KCNS1, PPP1R14C, KLK6
